Paper: PMC11387829 (part 1 of 2)
Gene lists read by software from the paper's tables and supplementary files (Rummagene). Names were converted to human gene symbols, whatever the organism studied; row order is not kept.

Column: 41419_2024_7045_MOESM2_ESM.pdf-0-Gene
Genes (13): ACTB, ADSL, ADSS2, ATIC, FBXW7, GART, GMPS, IMPDH2, NEK6, PAICS, PFAS, PPAT, PSMD1

Column: 41419_2024_7045_MOESM4_ESM.pdf-0-Unnamed_0
Genes (13): ADA, ADSL, APRT, ATIC, GART, HPRT1, PNP, PPAT, PRPS1, PURA, PURB, PURG, XDH

Column: 41419_2024_7045_MOESM4_ESM.pdf-1-NT5C2
Genes (19): ADK, ADSS2, AHCY, AK2, AMPD3, CDK2, DCK, DGUOK, DPYD, GDA, ITPA, LACC1, MTAP, NT5E, PAICS, PFAS, SLC28A2, SLC28A3, TPMT

Column: 41419_2024_7045_MOESM4_ESM.pdf-2-GMPS
Genes (17): ADORA2A, ADSS1, AMPD1, AMPD2, AOX1, CDK1, DHFR, IMPDH2, MOCOS, MPG, NUDT1, OGG1, PDE5A, PRPS1L1, SLC28A1, SLC29A2, ZAP70

Column: 41419_2024_7045_MOESM4_ESM.pdf-3-UMPS
Genes (14): ABCC4, ADORA1, ADORA3, GRHPR, HINT1, IMPDH1, MAZ, MTHFD1, NME2, PRTFDC1, RAG1, SLC29A1, SUOX, TYMS

Column: 41419_2024_7045_MOESM4_ESM.pdf-4-HSP90AA1
Genes (14): CDKN2A, DARS2, DCLRE1C, FPGS, NHEJ1, P2RY6, PNPT1, PRPS2, RFXANK, RRM1, SLC22A12, SLC2A9, UCP1, UPB1

Column: 41419_2024_7045_MOESM4_ESM.pdf-5-SHMT1
Genes (20): ADORA2B, CAV1, CCNA2, CDK5, DNASE1, ERCC6, GMPR, GUK1, MAPDA, MTHFR, MUTYH, NME1, P2RY1, P2RY2, P2RY4, PDE4A, RNGTT, SLC17A1, TP53, TYMP

Column: 41419_2024_7045_MOESM4_ESM.pdf-6-POLI
Genes (20): AK1, DNPH1, DNTT, DPYS, EN1, IFNB1, NGF, NT5C, NT5C1A, P2RX7, P2RY10, POLA1, PRKACA, PRODH, PYGL, SHMT2, SLC19A1, THAP1, TKT, TNF

Column: 41419_2024_7045_MOESM4_ESM.pdf-7-CAT
Genes (20): AK4, ALB, AQP9, DNMT1, FOXK2, G6PD, GMPR2, H2AZ2, IL2, MYD88, NT5C1B, NUDT15, PARP1, PCK2, POLB, PRKAA2, SLC7A9, SPI1, TK1, UGT1A1

Column: 41419_2024_7045_MOESM4_ESM.pdf-9-CCND1
Genes (15): ABCC5, ABCG2, CYP1A2, ENTPD2, KDR, MTHFS, NT5M, PDE4B, POLH, RRM2, SLC22A8, SOD1, UCK1, UCK2, UCP2

Column: 41419_2024_7045_MOESM4_ESM.pdf-10-PIK3CD
Genes (14): ABCC11, AKT1, CAMK2G, CD38, CRAT, CYP3A4, DPP4, GLUD1, GPT, MTHFD2, NT5C3A, NUDT16, RRM2B, RYR1

Column: 41419_2024_7045_MOESM4_ESM.pdf-11-P2RY12
Genes (21): AGXT, AK5, AK7, AK8, BCL2, CASP3, CBS, CDK4, CDK6, CDKN2B, CYCS, FGF2, FHIT, IFNA1, MCL1, MSMB, OARD1, P2RY8, PCNA, TLR9, UPP1

Column: 41419_2024_7045_MOESM4_ESM.pdf-12-CD9
Genes (21): ADA2, AS3MT, CD40LG, CDKN3, EIF4E, ENO2, GSTO1, HELLS, IL4, IL6, LBR, MAPK1, MTHFD1L, MUC1, NOS3, P2RY11, PDE4D, PDE9A, RNASET2, TDG, UPF2

Column: 41419_2024_7045_MOESM4_ESM.pdf-13-PDE10A
Genes (19): APP, BRAF, CANT1, CD14, CDKN1A, ELK1, HOGA1, MAPK3, MPO, MSH2, NT5C3B, PDE4C, PKM, POLR2L, SLC15A1, SNRPA, SRSF2, TG, VIM

Column: 41419_2024_7045_MOESM4_ESM.pdf-14-MGMT
Genes (15): AHCYL1, CGB5, CSNK1G3, HSP90AB1, IL18, IL1B, MAPK10, MAPK14, MS4A1, MYC, ODC1, RAPGEF3, RNASE1, RPA2, SPRR2F

Column: 41419_2024_7045_MOESM4_ESM.pdf-15-SLCO1B1
Genes (18): CCND3, DNAH8, HBB, MYLK, NME3, NME6, NME7, NONO, NPY, PDE2A, PDE7B, RB1, SFPQ, SLC6A3, SRSF1, TFAP2A, UMOD, UNG

Column: 41419_2024_7045_MOESM4_ESM.pdf-16-AKR1A1
Genes (19): ACOX1, ACP1, CYP3A5, DUSP19, E2F1, FASLG, GAP43, GLUL, ITGAM, NEIL1, NME1-NME2, OTC, PDE8A, PGK1, SLC29A3, SLC29A4, SLC43A3, TTR, URAD

Column: 41419_2024_7045_MOESM4_ESM.pdf-17-GGT1
Genes (14): BAX, CAD, CSF3, EGF, ERBB2, FAM114A2, FGFR2, MYB, NME5, NRF1, NUDT6, RAPGEF4, VIP, VWF

Column: 41419_2024_7045_MOESM4_ESM.pdf-18-QTRT1
Genes (17): ADPRH, ALDH2, AR, BID, CHEK1, CREB1, CSN1S1, CYP2D6, F9, IL1R1, MAOA, PDE8B, PDZK1, PGD, PRKDC, PRKG1, PRPSAP1

Column: 41419_2024_7045_MOESM4_ESM.pdf-19-PRPSAP2
Genes (20): ATP5F1A, ATP5F1B, ATP5F1C, BAK1, BRCA1, CDK7, ELF1, FAS, GSTO2, HRAS, LGALS9, NTF3, PDXK, PIK3CG, RAF1, SP1, TAT, TH, TYR, XIAP

Column: 41419_2024_7045_MOESM4_ESM.pdf-20-SLC17A5
Genes (16): ATP5F1D, ATP5ME, ATP5MF, ATP5PD, B2M, CCNB1, DHODH, ENTPD1, ETV6, ILF3, MT-ATP6, MT-ATP8, RAD51, RET, RHOA, RNASE3

Column: 41419_2024_7045_MOESM4_ESM.pdf-21-CDK5R1
Genes (17): ABCC1, AFP, AHR, CASP8, GABPA, GPX1, ISG20, JUN, MEFV, NGFR, NLRP3, NPPA, P2RY13, RPL11, RUNX1, RYR2, SLC22A11

Column: 41419_2024_7045_MOESM4_ESM.pdf-22-SOD2
Genes (20): AK3, BIRC5, BMP6, CD4, CD52, EEF1A1, FOXN2, GABPB1, GATA1, GJA1, GRK1, GSTM1, HSPA8, IL18R1, IL2RA, LEP, NAT2, SPIB, THBD, TRIR

Column: 41419_2024_7045_MOESM4_ESM.pdf-23-SGCB
Genes (17): BTK, CNR1, CNTF, HSD17B10, IFI27, IL4I1, KHDRBS3, KNG1, LACTB2, LDHD, NDUFS4, NQO2, NTHL1, P2RX3, PANX1, PIK3C2A, PSMC6

Column: 41419_2024_7045_MOESM4_ESM.pdf-24-ATP5MG
Genes (15): ALDH16A1, CD59, CDC25C, CDK9, CSF2, DMAC2L, ELK3, LHPP, MLH1, NCAM1, PCK1, PTPA, PTPN11, SLC17A3, TBP

Column: 41419_2024_7045_MOESM4_ESM.pdf-25-MTHFD2L
Genes (18): ACOX3, ALLC, CRP, GRM1, GSS, KHDRBS2, LPAR6, MAOB, MTOR, NPPB, NQO1, NR2E3, NUDT7, PHGDH, S100A9, SLC22A1, TK2, TLR4

Column: 41419_2024_7045_MOESM4_ESM.pdf-26-CTRL
Genes (17): ADCY3, AGTR1, ALK, CXCL10, ENTPD7, HACD3, HDAC9, LTF, MB, MDM2, NFATC2, PDE3A, PIK3CA, PLAU, PNPLA1, POLG, TP73

Column: 41419_2024_7045_MOESM4_ESM.pdf-27-RAC1
Genes (18): ADRA2B, AGT, ALDH9A1, APC, GABPB2, HINT3, HTR1A, IL10, LPAR4, NR1I2, PDE6G, POR, PPP1R8, RHO, SLC16A9, SLPI, SPIC, TTF2

Column: 41419_2024_7045_MOESM4_ESM.pdf-28-ADCY1
Genes (17): ABL1, ACADM, BCL2L1, CARMIL1, CDH1, CHUK, CP, CYP2E1, DBH, EPO, GJB2, HNRNPA1, NPHS1, PACSIN2, PDE11A, POLG2, UCP3

Column: 41419_2024_7045_MOESM4_ESM.pdf-30-TIMP2
Genes (19): ADCY5, APOE, EGR1, EIF2AK2, GCH1, HSD11B2, INSR, IRF1, MYH6, MYH7, NFATC1, PAWR, PIK3R1, PTK2B, SELL, SLC22A7, SRC, TSC2, XRCC5

Column: 41419_2024_7045_MOESM4_ESM.pdf-31-TSHR
Genes (16): AK9, ATM, CFTR, CS, CYP2C9, ENPP3, ENPP4, GRM2, GSTP1, KCNMA1, LDLR, MECP2, MSH6, PKLR, SETD2, SRY

Column: 41419_2024_7045_MOESM4_ESM.pdf-32-RNPC3
Genes (19): ACAA1, ALPK1, APOB, CD40, CNR2, ENTPD3, F5, FOLH1, IKBKB, INTS2, LPO, NAT1, NUDT2, PDE1B, PECR, PYCARD, SLC22A13, SLC2A2, TSPO

Column: 41419_2024_7045_MOESM4_ESM.pdf-33-SLC47A1
Genes (18): AACS, ADH5, ANXA5, CDKN1B, CXCR4, FEV, GP1BA, ILF2, ITGAL, JAK3, NFYA, P2RY14, PKIA, RHOD, RNASEL, SLC15A2, SLC47A2, TNFRSF1A

Column: 41419_2024_7045_MOESM4_ESM.pdf-34-SULT1A1
Genes (15): ALDH1A1, CCL5, CCR4, CYP2C19, DDIT3, EEF2, EIF2S1, EIF4G1, GTF3A, MMP3, PDGFRB, PTGS2, SNAPC4, TF, TXNRD2

Column: 41419_2024_7045_MOESM4_ESM.pdf-35-HLA-DRB1
Genes (18): ACADVL, ACP3, ADCY8, DES, ENPP1, FTO, GH1, HLA-DQA1, IL2RB, KRAS, MAP2, MBD4, MBP, PLK1, RHEB, SRD5A2, TNFSF10, ZFP36

Column: 41419_2024_7045_MOESM4_ESM.pdf-36-TGFBI
Genes (18): ADAR, AHCYL2, BGLAP, BMP2, BMP4, CD19, COMT, GATA3, GFAP, GRM4, HADHB, HMGCS1, PDE1A, PDE1C, PPIG, RAG2, THRB, TOP1

Column: 41419_2024_7045_MOESM4_ESM.pdf-37-CMPK1
Genes (16): CFLAR, CTNNB1, CYP2B6, FGA, FOLR1, GRP, ICAM1, LCAT, MKNK1, PARN, PNKP, POMC, PPP2CA, RECK, SLC6A2, TCF7L2

Column: 41419_2024_7045_MOESM4_ESM.pdf-38-CKM
Genes (19): ARHGEF2, CCNT1, CD79A, CEACAM3, EIF4EBP1, GAMT, HBG1, HMGB1, NOS2, PDE6A, PDE6B, PDE6C, PDE6H, PIK3CB, PLIN2, S100B, SOD3, SST, TGFB1

Column: 41419_2024_7045_MOESM4_ESM.pdf-39-ALDH6A1
Genes (16): ACACB, ATP5F1E, BCL2L2, BCS1L, CALB1, EIF4A2, ELAVL1, HDAC2, KCNJ11, PAX6, SIX3, SLC46A1, SRPK2, TGFBR2, TIA1, USP7

Column: 41419_2024_7045_MOESM4_ESM.pdf-40-TRPM4
Genes (18): CTSK, CYB5R3, EP300, FANCC, GRB2, IDH1, IDO1, IRF9, KMT2A, LIF, MBD2, MTTP, PI4K2A, PI4K2B, PSEN1, RASA1, SRM, TNFSF11

Column: 41419_2024_7045_MOESM4_ESM.pdf-41-SCGB1A1
Genes (13): ANXA1, BAG1, GLA, KHDRBS1, MDH2, NTRK3, PRMT5, SLC35B2, SLC35B3, TFB1M, TRPA1, VAV1, WT1

Column: 41419_2024_7045_MOESM4_ESM.pdf-42-GNB3
Genes (22): ABAT, APOH, ARF1, ASCL1, BIRC3, CTSG, CYP1A1, EDNRB, GATA4, GPHN, GRM3, GZMB, IFNG, KIF5A, MAPT, MT-CO2, PTCH1, RNASE2, SCT, SLC10A2, SLC22A2, TNFRSF11B

Column: 41419_2024_7045_MOESM4_ESM.pdf-43-GRM5
Genes (17): ACAA2, AGTR2, CABIN1, CD58, CYP20A1, CYP3A7, GSTA1, IGF2, MMP2, MUC5AC, OSM, PDGFB, PTPN3, RECQL4, RENBP, TAS2R14, TRPM2

Column: 41419_2024_7045_MOESM4_ESM.pdf-44-CDC42
Genes (19): CEL, COX5A, CXADR, FTH1, GUCY2D, HADHA, ITGA4, KITLG, MDK, MMP8, NF1, PDX1, PLA2G7, PRDX5, PSG2, SLC1A2, TERT, THBS2, TRDMT1

Column: 41419_2024_7045_MOESM4_ESM.pdf-45-PYGM
Genes (21): ADARB1, AGFG1, CASP9, DRD1, EDN3, EPX, GATA2, GNAS, H2AX, HSPA1A, HSPA4, MAG, MAPK8, NOS1, OPRD1, P2RX4, POLL, POLR1C, RAP1A, SELP, STK11

Column: 41419_2024_7045_MOESM4_ESM.pdf-46-DNMT3B
Genes (16): CCL3, CREBBP, FABP12, G6PC1, GLYAT, HLCS, NME4, NPR1, NPR2, PPARG, PRKN, PTHLH, RAB5A, SYP, TRAF3, TRMT10C

Column: 41419_2024_7045_MOESM4_ESM.pdf-47-FASN
Genes (22): ADCY2, ADCY4, ADCY6, ADCY7, ADCY9, APTX, BAAT, CD44, CHGA, CYP2A6, EDNRA, GJB1, GSN, HSPG2, IHH, IL11, LPL, NCOA3, OAS1, SMS, UPP2, XRCC1

Column: 41419_2024_7045_MOESM4_ESM.pdf-48-RARB
Genes (16): ACHE, CARM1, GSK3B, HTR2A, MCF2, MOCS1, PTEN, RPS27, RPS6KA1, S100A6, SULT1E1, TFRC, TUG1, UGT1A6, UGT1A8, VDR

Column: 41419_2024_7045_MOESM4_ESM.pdf-49-NFKBIA
Genes (15): ACP5, CYP2C8, DDRGK1, GNMT, GSTA2, HLTF, IGFBP3, MUC2, NOG, PRTN3, SELE, SLCO1B3, SP3, STAT3, YBX1

Column: 41419_2024_7045_MOESM4_ESM.pdf-50-RASSF1
Genes (14): ACADL, ACE, ACTA2, AKAP13, EDN1, GSTT1, H1-5, MTRR, PDPK1, PKD1, PRORP, SLC6A4, SRF, VEGFA

Column: 41419_2024_7045_MOESM4_ESM.pdf-51-ACSBG1
Genes (11): ACSBG2, ACSL1, ACSL3, ACSL4, ACSL5, ACSL6, ACSM1, ACSM2A, ACSM2B, ACSM3, ACSM4

Column: 41419_2024_7045_MOESM4_ESM.pdf-52-ACSM5
Genes (18): ACSM6, ADRB2, BCL6, CNOT7, LRRK2, MYBL1, MYBL2, NAGLU, NCF2, NRAS, NTPCR, PGM2, PON1, PPARA, RPA1, SLC27A2, SLC27A5, SOAT1

Column: 41419_2024_7045_MOESM4_ESM.pdf-53-ENTPD8
Genes (16): ACOT1, ACOT2, ACOT4, ACOT7, ACOT8, ADAT1, AGPAT1, AGPAT2, GUCY2C, KLK3, NUDT5, PAPSS1, PAPSS2, PDE6D, PRUNE1, U2AF2

Column: 41419_2024_7045_MOESM4_ESM.pdf-54-AGPAT3
Genes (16): AGPAT4, AGPAT5, AWAT1, AWAT2, BLZF1, CASP1, DBI, DBT, DGAT1, DGAT2, DNM3, EPHA3, FAR1, FAR2, GLYATL1, GLYATL2

Column: 41419_2024_7045_MOESM4_ESM.pdf-55-GNPAT
Genes (14): GPAM, GPAT2, GPAT3, GPAT4, LCLAT1, LPCAT1, LPCAT3, LTA, MOGAT1, MOGAT2, MOGAT3, MX1, PAK1, PITX2

Column: 41419_2024_7045_MOESM4_ESM.pdf-56-RAN
Genes (18): AURKA, CHEK2, CNOT1, CNTN2, LIG1, MANF, MERTK, RPS27A, RPS6KB1, SAFB, SCD, SIGMAR1, SLC6A1, SOAT2, SUCLA2, SUCLG1, TPI1, TRIM22

Column: 41419_2024_7045_MOESM4_ESM.pdf-57-Unnamed_0
Genes (19): ACTG1, CCN6, CCNH, CPS1, CSF1R, DAO, DNMT3L, ECI2, EFS, EHHADH, GP6, HADH, IGF1R, MSH3, PSMA6, PTGIR, RNPS1, RPS17, RPS3

Column: 41419_2024_7045_MOESM4_ESM.pdf-58-GYPA
Genes (19): ARF6, CCND2, CEBPB, CNP, FLNA, FOS, GAL, HSPA5, NCOA1, NTF4, PLEK, RAC2, SHBG, SLC7A1, SPARC, STAT5A, SUCLG2, TOLLIP, TSC1

Column: 41419_2024_7045_MOESM4_ESM.pdf-59-HMGCR
Genes (18): AASDH, ACAD8, ACAD9, ACADS, ACADSB, ACOX2, ACOXL, AIDA, ASS1, CACNA1C, CYP3A43, DMD, DROSHA, GCDH, IVD, PPARD, PRKAB1, PXN

Column: 41419_2024_7045_MOESM4_ESM.pdf-60-HMOX1
Genes (17): ADIPOQ, ADRB3, CCR5, CKB, CYP1B1, ELANE, GLS, GRIA2, IL1RAPL2, LCK, NFS1, NMUR1, NTRK1, NTS, PTPRC, SCP2, SKP1

Column: 41419_2024_7045_MOESM4_ESM.pdf-61-FMO3
Genes (21): ACO1, APAF1, ASH1L, CDC6, GCKR, HBG2, HP, HRH2, JAK2, KAT2B, KAT5, KRT8, LIPC, MMP1, PRDM2, PRMT6, PTK2, RETN, SLC27A1, SLC6A14, TAC1

Column: 41419_2024_7045_MOESM4_ESM.pdf-62-ACLY
Genes (15): BAIAP2L1, DDO, DDX41, ENTPD4, ENTPD5, HSP90B1, IL1A, IP6K1, MACROD1, MACROD2, PFKFB4, PLA2G4A, RBKS, TRMT10A, TRMT10B

Column: 41419_2024_7045_MOESM4_ESM.pdf-63-SLC25A3
Genes (17): AANAT, ACAD10, ACAD11, ACBD3, ACBD4, ACBD5, ACBD6, ACBD7, ACOT11, ACOT9, ACSF2, BCL2L11, BDNF, CACNA1B, CSNK2A2, EEF2K, WARS1

Column: 41419_2024_7045_MOESM4_ESM.pdf-64-ACSF3
Genes (17): AMBP, APOA1, AVP, BCKDHA, BCKDHB, BRD1, CKMT1A, CKMT2, CYP2C18, DGAT2L6, ECHS1, FABP2, FABP3, FPR1, HSD17B4, IL13, LPCAT4

Column: 41419_2024_7045_MOESM4_ESM.pdf-65-MECR
Genes (22): NR5A1, PGK2, RPL15, RPL18, RPL26, RPL27, RPL31, RPL35, RPL35A, RPL5, RPS10, RPS15A, RPS19, RPS24, RPS26, RPS28, RPS29, RPS7, SLC27A3, SLC27A4, TLR8, TRMO

Column: 41419_2024_7045_MOESM4_ESM.pdf-66-TSR2
Genes (17): ATR, CALCA, CCK, CPT2, CYP19A1, FGFR3, FLT3, FZD4, GCG, IMMT, KYAT1, QDPR, SLC22A3, SNU13, TFAM, TRA, WRN

Column: 41419_2024_7045_MOESM4_ESM.pdf-67-AIFM1
Genes (16): ATP1A1, ATP6V0A2, CSNK1A1, FBP2, FGF7, FH, GATM, HIF1A, MAPK9, NPM1, NUCLEOLIN, PTGES3, QARS1, STUB1, TCIRG1, TIE1

Column: 41419_2024_7045_MOESM4_ESM.pdf-68-TRPV1
Genes (17): ALDH1L1, ALDH7A1, AMACR, ANKRD1, BMP7, BPHL, CD34, CD3D, CD5, CLNS1A, DOK5, HDAC1, HEMK2, HLA-B, NEU1, POLE3, TTK

Column: 41419_2024_7045_MOESM4_ESM.pdf-69-COL11A1
Genes (16): GBA1, HAS1, HNRNPAB, IL2RG, IRF4, LMO2, LOC102723407, MAGOH, MAGOHB, MYOM2, PAX5, PLPPR4, POP4, SAMD12, SDC1, TREX1

Column: 41419_2024_7045_MOESM4_ESM.pdf-70-UBTD1
Genes (17): ABCC2, ABCC6, ACSS2, ATF4, ATP8A1, CASP2, COASY, CRKL, CTSD, IL12B, NNMT, PLAUR, PRDM9, STAT1, TIAM1, VCAM1, VKORC1

Column: 41419_2024_7045_MOESM4_ESM.pdf-71-CNGA3
Genes (18): ADH6, BDKRB2, CHRM1, CTTN, DARS1, DRD4, EIF4A1, ENPP2, HDAC6, KRT18, LDHA, MAT2A, NMNAT1, PAK4, PCCA, PPIA, SNRNP200, TRNT1

Column: 41419_2024_7045_MOESM4_ESM.pdf-72-CSNK1E
Genes (18): ABCA4, BMPR2, BUB1B, CDC37, CDH2, GALT, GNAI1, HTR2C, ITPR1, KRIT1, LST1, LTB, METTL3, OXA1L, PLCB1, PPARGC1A, SAG, TMPO

Column: 41419_2024_7045_MOESM4_ESM.pdf-73-DDX3X
Genes (15): ADPRM, AK6, EPHB4, FGFR1, KCNH2, KCNJ5, MITF, PPA1, ROCK2, RPS6, RUNX2, STIP1, SYVN1, UBE2C, WEE1

Column: 41419_2024_7045_MOESM4_ESM.pdf-74-ENTPD6
Genes (17): ACTG2, ARG1, ATF2, CCNA1, CROT, CSNK1G1, CXCL12, CYSLTR1, ERCC1, FYN, GPX3, HTR3A, NUDT9, PRKCZ, RDH14, SLC9A1, TP53AIP1

Column: 41419_2024_7045_MOESM4_ESM.pdf-75-KAT6A
Genes (16): AASDHPPT, ADARB2, ADRA2A, ADRB1, ALDH1A3, ALDH1B1, ALDH3A2, ATP2A3, CAMP, CBL, CCKAR, METTL6, RBP4, RNMT, SLC23A1, SLC23A2

Column: 41419_2024_7045_MOESM4_ESM.pdf-76-CDC25A
Genes (15): CDC7, CHAT, CHKA, CHRM2, CRK, CYP2A13, CYP2A7, CYP2F1, CYP2J2, CYP2S1, CYP4B1, CYP4X1, CYP4Z1, DLD, DMPK

Column: 41419_2024_7045_MOESM4_ESM.pdf-77-ECI1
Genes (18): FGF1, FKBP1A, FSHR, GHR, GNAQ, IL1RN, ITGB2, ITPR3, LHCGR, PLA2G2E, PLD2, POLE, POLE2, POLE4, RYR3, SHC1, SLC24A3, SLC8A1

Column: 41419_2024_7045_MOESM4_ESM.pdf-78-P2RX1
Genes (14): ABCB7, ABCB9, ACSS1, APOBEC3G, AQP2, ERVW-1, ESR1, ETS1, FLAD1, FPGT, IL15, MT-ND1, MYCN, P2RX2

Column: 41419_2024_7045_MOESM4_ESM.pdf-79-ACSS3
Genes (14): AKR1B1, ALAD, ALAS2, ALS2, ARF4, ARFGEF2, ASMT, ATP6V1D, CCKBR, CGA, CIT, COPB1, CPT1A, DLAT

Column: 41419_2024_7045_MOESM4_ESM.pdf-80-F3
Genes (16): FKBP1B, GADD45A, GBP1, GHRH, GNAL, GNRH1, GPSM1, HIBCH, HTR1E, IGF2R, IL4R, ITPR2, L1CAM, MAT1A, MCF2L, MMP9

Column: 41419_2024_7045_MOESM4_ESM.pdf-81-NPR3
Genes (14): OGDH, PDHA1, PIK3C2B, PIK3C2G, PIK3C3, PIK3R4, PLA2G2A, PMP22, PNKD, PPT1, PRMT1, PTMA, QTRT2, RALA

Column: 41419_2024_7045_MOESM4_ESM.pdf-82-RALGDS
Genes (15): RASA2, RASGRF1, SLC12A3, SOS2, SPP1, SSTR2, ST3GAL4, SULT2A1, TCEAL1, TGFB2, TP53BP1, TPO, TPT1, TRDN, TRHR

Column: 41419_2024_7045_MOESM4_ESM.pdf-83-USF1
Genes (18): ABCB11, AOC1, AURKB, AURKC, BAD, BLM, CCL4, CDK20, CPOX, CSNK1A1L, CSNK1D, CXCL9, DYRK1A, H3C14, P2RX5, PFKM, XRCC2, XRCC3

Column: 41419_2024_7045_MOESM4_ESM.pdf-84-EIF4A3
Genes (20): ENO1, GCK, GTF2B, HDAC3, HGF, HIPK2, HSPB1, HTT, IKZF1, KIF11, LIMK1, LIMK2, MLST8, NR3C2, NUAK2, PBX1, PECAM1, POLR2A, POLRMT, PPP1R1B

Column: 41419_2024_7045_MOESM4_ESM.pdf-85-PRKAR2B
Genes (18): PRKCA, PRKCB, PRKCI, RGS2, RIOK1, ROCK1, S1PR1, SLC25A4, SMURF1, SRPK1, STMN1, TEK, TLR5, TRPC1, TTN, TYRP1, UBE2D1, UBE2S

Column: 41419_2024_7045_MOESM4_ESM.pdf-86-VGF
Genes (20): ADCYAP1, C5AR1, CDC20, CYSLTR2, H1-4, H4C1, H4C11, H4C12, H4C13, H4C2, H4C3, H4C4, H4C5, H4C6, H4C8, MT-ND4L, PGR, PTAFR, PTH, YY1

Column: 41419_2024_7045_MOESM4_ESM.pdf-87-H4C9
Genes (16): ABCC10, ABHD5, ACAT1, ACAT2, ACOT12, AGER, ALAS1, ALKBH8, ALOX5, ATG5, AXL, H2BC21, HIPK3, NEIL2, PF4, SRSF7

Column: 41419_2024_7045_MOESM4_ESM.pdf-88-BECN1
Genes (20): BUD23, CAMKMT, CD28, CD55, CDY1, CDY2A, CDYL, CERS1, CERS2, CERS3, CERS4, CERS5, CERS6, CES1, CLOCK, CMTR1, COMTD1, COQ3, COQ5, CPNE1

Column: 41419_2024_7045_MOESM4_ESM.pdf-89-CPT1B
Genes (18): CPT1C, CST3, CTSB, DIMT1, DLST, DOT1L, DPH5, EHMT1, EHMT2, ELN, ELOVL1, ELOVL2, ELOVL3, ELOVL4, ELOVL5, ELOVL6, ELOVL7, ELP3

Column: 41419_2024_7045_MOESM4_ESM.pdf-90-EMG1
Genes (13): EZH1, EZH2, FABP4, FGF23, FTSJ1, FTSJ3, GCAT, GNPNAT1, GTF3C4, HAT1, HEMK1, HENMT1, HFE

Column: 41419_2024_7045_MOESM4_ESM.pdf-91-HGSNAT
Genes (17): HM13, HMGCS2, HNF1B, HNMT, HRH1, ICMT, IGFBP1, IL16, IL5, INMT, KAT2A, KAT6B, KAT7, KAT8, KIT, KMT2B, KMT2C

Column: 41419_2024_7045_MOESM4_ESM.pdf-92-KMT2D
Genes (14): KMT2E, KMT5A, KMT5B, KMT5C, LCMT1, LCN1, LGALS1, LPA, LPCAT2, LRTOMT, MBOAT1, MBOAT2, MBOAT7, MCAT

Column: 41419_2024_7045_MOESM4_ESM.pdf-93-METTL1
Genes (14): ASPNAT, METTL2B, MRM2, NAA10, NAA20, NAA30, NAA60, NAGS, NMT1, NMT2, NOMO1, NSD1, NSD2, NSD3

Column: 41419_2024_7045_MOESM4_ESM.pdf-94-NSUN2
Genes (14): NTMT1, OCA2, OCRL, OGA, OGDHL, OXSM, PCMT1, PDHA2, PDHB, PEMT, PIGW, PIK3R2, PIK3R3, PIK3R5

Column: 41419_2024_7045_MOESM4_ESM.pdf-95-PNMT
Genes (14): POMT1, PPT2, PRDM6, PRMT2, PRMT3, PRMT7, RBM14, RIC3, ROR2, SAA4, SAT1, SAT2, SERPINE1, SETD1A

Column: 41419_2024_7045_MOESM4_ESM.pdf-96-SETD1B
Genes (12): SETD3, SETD7, SETDB1, SETMAR, SLC37A4, SMYD2, SMYD3, SPTLC1, SPTLC2, SPTLC3, SUV39H1, SUV39H2

Column: 41419_2024_7045_MOESM4_ESM.pdf-97-THEM4
Genes (15): THEM5, TRMT1, TRMT13, TRMT2B, TRMT44, TRMT5, TRMT61A, TRMT61B, TRMU, TTLL3, ZDHHC1, ZDHHC12, ZDHHC13, ZDHHC14, ZDHHC17

Column: 41419_2024_7045_MOESM4_ESM.pdf-98-ZDHHC18
Genes (15): ANGPT1, CCNB2, CCNE1, CCP110, CDC5L, ZDHHC2, ZDHHC20, ZDHHC21, ZDHHC24, ZDHHC3, ZDHHC4, ZDHHC5, ZDHHC6, ZDHHC7, ZDHHC8

Column: 41419_2024_7045_MOESM4_ESM.pdf-99-NF2
Genes (18): CLK3, CRH, CTPS1, GLO1, HCRT, HSPD1, ITGB1, JUNB, KDM1A, MIP, MT-ND6, OLA1, PLP1, SGSH, SHH, SLC9A3, TRPC6, TXNRD1

Column: 41419_2024_7045_MOESM4_ESM.pdf-100-DRD2
Genes (19): ACR, ALKBH1, BIRC2, BLVRB, CD22, DOCK8, ECH1, ESCO1, FLI1, GLDC, GLS2, GPC3, GPRC6A, H4C14, H4C15, IDUA, MTERF2, NFKB1, UGT2B17

Column: 41419_2024_7045_MOESM4_ESM.pdf-101-MCIDAS
Genes (17): ALDOB, ANGPT2, ATP6V0D1, CFL1, CNBP, ERN1, GAD1, GK, MT-ND4, NDUFA5, ORM1, ORM2, POU2F2, PTGDR2, SDHB, SULT2B1, TKFC

Column: 41419_2024_7045_MOESM4_ESM.pdf-102-LSM2
Genes (14): A1CF, AICDA, ALPP, ANKRD44, ARFGAP3, EFTUD2, MID1, MT-CO1, MT-CYB, NFE2L2, PFKFB3, RAD18, TNFRSF10B, VDAC1

Column: 41419_2024_7045_MOESM4_ESM.pdf-103-BCAR1
Genes (16): CHIA, COIL, CSTF2T, DLL1, F10, FOXO1, FOXO3, GRIN1, GRXCR1, HIVEP1, MFGE8, MYF5, NFYB, NLRP12, PAK5, PAK6

Column: 41419_2024_7045_MOESM4_ESM.pdf-104-PGAP1
Genes (17): AFF1, AMPH, ANAPC4, APIP, BAP1, CBX4, CDC16, CEP63, PIP4P1, PYCR1, REN, REST, SLBP, SNRPB, SREK1, SRSF11, UBTF

Column: 41419_2024_7045_MOESM4_ESM.pdf-105-CHAF1B
Genes (17): DCX, ECT2, EIF4ENIF1, GBF1, IFNE, KLHL9, MAD2L1, MEF2A, MEF2D, PIAS1, PIAS2, PIAS3, PIAS4, PLAA, PML, PPP1R10, PRDM1

Column: 41419_2024_7045_MOESM4_ESM.pdf-106-RACGAP1
Genes (16): AARS1, ACACA, ALDOA, ALPG, ANXA2, ANXA4, ASNS, BRCA2, ETF1, RNF4, SMO, TRPM8, TTF1, TUSC1, WWC1, XPO1
